Paper: PMC9247554
Source: Rummagene, which extracts columns of genes from supplementary tables. Genes are given as human symbols even where the study used another organism, and not in the table's order.

Column: DataSheet1.XLSX-Sheet1-Table_S1_All_Ligand_Receptor_LR_pairs; DataSheet1.XLSX-Sheet1-Unnamed_1
Caption: Click here for additional data file
Genes (829): A2M AANAT ACE ADAM10 ADAM11 ADAM12 ADAM15 ADAM17 ADAM2 ADAM23 ADAM28 ADAM29 ADAM7 ADAM9 ADCYAP1 ADGRB1 ADGRE5 ADIPOQ ADM ADM2 AFDN AGRN AGRP AGT AHSG ALB ALCAM ALKAL1 ALKAL2 AMBN AMELX AMELY AMH ANG ANGPT1 ANGPT2 ANGPT4 ANGPTL1 ANGPTL2 ANGPTL3 ANOS1 ANPEP ANXA1 ANXA2 APELA APLN APOB APOD APOE APP AREG ARF1 ARTN ASIP AVP AZGP1 B2M BAG6 BDNF BGN BMP10 BMP15 BMP2 BMP3 BMP4 BMP5 BMP6 BMP7 BMP8A BSG BST2 BTC BTLA C1QA C1QB C1QTNF1 C3 C4A C4B C4BPA C5 CADM1 CADM3 CALCA CALCB CALR CAMP CCK CCL1 CCL11 CCL13 CCL14 CCL15 CCL16 CCL17 CCL18 CCL19 CCL2 CCL20 CCL21 CCL22 CCL23 CCL24 CCL25 CCL26 CCL27 CCL28 CCL3 CCL3L1 CCL3L3 CCL4 CCL4L1 CCL5 CCL7 CCL8 CCN1 CCN2 CCN3 CCN4 CD14 CD160 CD177 CD1D CD2 CD200 CD200R1 CD209 CD22 CD226 CD24 CD244 CD274 CD28 CD34 CD38 CD40LG CD44 CD47 CD48 CD52 CD55 CD58 CD59 CD5L CD6 CD70 CD80 CD84 CD86 CD9 CD96 CD99 CDH1 CEACAM1 CEACAM5 CEACAM6 CEACAM8 CEL CFH CFP CGA CGB3 CGN CHAD CIRBP CLCF1 CLEC11A CLEC2A CLEC2B CLEC2D CLEC4G CNTF CNTN1 CNTN2 CNTN4 CNTN6 COL11A1 COL14A1 COL18A1 COL1A1 COL1A2 COL2A1 COL3A1 COL4A1 COL4A2 COL4A3 COL4A5 COL4A6 COL5A1 COL5A2 COL5A3 COL8A1 COL9A1 COL9A2 COL9A3 COLQ COMP CORT CP CPAMD8 CRH CRIPTO CRLF1 CRP CRTAM CSF1 CSF2 CSF3 CSH1 CTF1 CTHRC1 CX3CL1 CXADR CXCL1 CXCL10 CXCL11 CXCL12 CXCL13 CXCL14 CXCL16 CXCL17 CXCL2 CXCL3 CXCL5 CXCL6 CXCL8 CXCL9 CYTL1 DAG1 DCN DEFB1 DEFB103A DEFB103B DEFB106A DEFB4A DEFB4B DHH DKK1 DKK2 DKK4 DLK1 DLK2 DLL1 DLL3 DLL4 DNAJB11 DSC1 DSC2 DSC3 DSG1 DSG2 DSPP EBI3 ECM1 EDA EDIL3 EDN1 EDN2 EDN3 EFEMP1 EFNA1 EFNA2 EFNA3 EFNA4 EFNA5 EFNB1 EFNB2 EFNB3 EGF ENAM ENHO EPCAM EPGN EPHA4 EPO EREG F10 F11 F11R F12 F13A1 F2 F7 F8 F9 FAM3C FAM3D FASLG FAT4 FBLN1 FBN1 FCER2 FCN2 FGA FGB FGF1 FGF10 FGF13 FGF16 FGF17 FGF18 FGF19 FGF2 FGF20 FGF21 FGF22 FGF23 FGF3 FGF4 FGF5 FGF6 FGF7 FGF8 FGF9 FGG FGL1 FLT3LG FN1 FNDC5 FSHB FSTL1 FZD8 GAL GALP GAS6 GAST GCG GDF1 GDF11 GDF15 GDF2 GDF3 GDF5 GDF6 GDF7 GDF9 GDNF GH1 GH2 GHRH GHRL GIP GLG1 GNAI2 GNAS GNRH1 GNRH2 GPC3 GPHA2 GPHB5 GPI GREM1 GRN GRP GUCA2A GUCA2B GZMB HAS2 HAVCR1 HBEGF HCRT HEBP1 HGF HHLA2 HLA-A HLA-B HLA-C HLA-E HLA-F HLA-G HMGB1 HP HRAS HRG HSP90AA1 HSPG2 IAPP ICAM1 ICAM2 ICAM3 ICAM4 ICAM5 ICOS ICOSLG IFNA1 IFNA10 IFNA13 IFNA14 IFNA16 IFNA17 IFNA2 IFNA21 IFNA4 IFNA5 IFNA6 IFNA7 IFNA8 IFNB1 IFNE IFNG IFNK IFNL1 IFNL2 IFNL3 IFNL4 IFNW1 IGF1 IGF2 IGFBP4 IGFL1 IGFL2 IGFL3 IGSF11 IHH IL10 IL11 IL12A IL12B IL13 IL15 IL16 IL17A IL17B IL17C IL17F IL18 IL19 IL1A IL1B IL1RAPL1 IL1RN IL2 IL20 IL21 IL22 IL23A IL24 IL25 IL26 IL27 IL3 IL31 IL32 IL33 IL34 IL36A IL36RN IL38 IL4 IL5 IL6 IL7 IL9 INHA INHBA INHBB INHBC INS INSL3 INSL5 ITGAV ITGB2 JAG1 JAG2 JAM2 JAM3 JAML KIR3DS1 KISS1 KITLG KLRB1 KLRF1 KMT2E KNG1 L1CAM LACRT LAMA1 LAMA2 LAMA3 LAMA5 LAMB1 LAMB2 LAMC2 LCN1 LCN2 LEAP2 LEFTY2 LEP LGALS1 LGALS3 LGALS3BP LGALS9 LGI1 LGI2 LGI3 LGI4 LHB LIF LILRB4 LIN7C LIPC LIPH LPA LPL LRFN3 LRFN5 LRPAP1 LRRC4B LTA LTB LTBP1 LTBP3 LTF LY86 LY9 MADCAM1 MATN1 MBL2 MCAM MDK MELTF MEPE MFGE8 MFNG MIA MICA MICB MIF MLN MMP1 MMP12 MMP13 MMP2 MMP7 MMP9 MMRN2 MRC1 MSMP MST1 MSTN MUC1 MUC2 MUC7 MYL9 MYOC NAMPT NCAM1 NCR3LG1 NDP NECTIN1 NECTIN2 NECTIN3 NECTIN4 NELL2 NGF NID1 NID2 NLGN1 NLGN2 NLGN3 NLGN4X NMB NMS NMU NODAL NPB NPFF NPNT NPPA NPPB NPPC NPS NPVF NPW NPY NRG1 NRG2 NRG3 NRG4 NRTN NTF3 NTF4 NTN1 NTN3 NTN4 NTNG1 NTNG2 NTRK3 NTS NXPH1 NXPH2 NXPH3 OMG ORM1 OSM OSTN OXT PCNA PCSK9 PDCD1LG2 PDGFA PDGFB PDGFC PDGFD PDPN PDYN PECAM1 PENK PF4 PF4V1 PGF PGLYRP1 PIP PLA2G10 PLA2G2A PLAT PLAU PLG PLTP PMCH PNOC PODXL PODXL2 POMC POSTN PPBP PPY PRG4 PRL PRLH PRND PROC PROK1 PROK2 PROS1 PSAP PSEN1 PSPN PTDSS1 PTGS2 PTH PTH2 PTHLH PTMA PTN PTPRC PTPRK PTPRM PTPRZ1 PVR PYY QRFP RAET1E RAET1G RAET1L RARRES2 RBP3 RBP4 RELN REN RGMA RGMB RLN1 RLN2 RLN3 RNASE2 ROBO1 ROBO2 RPH3A RPS19 RSPO1 RSPO2 RSPO3 RSPO4 RTN4 S100A8 S100A9 SAA1 SCGB1A1 SCGB3A1 SCGB3A2 SCT SDC2 SECTM1 SELE SELPLG SEMA3A SEMA3B SEMA3C SEMA3D SEMA3E SEMA3F SEMA3G SEMA4A SEMA4B SEMA4C SEMA4D SEMA4G SEMA5A SEMA6A SEMA6B SEMA6D SEMA7A SERPINA1 SERPINC1 SERPINE1 SERPINE2 SERPINF1 SERPING1 SERTAD1 SFRP1 SFRP2 SFTPA1 SFTPA2 SFTPD SHANK1 SHH SIGLEC1 SIRPA SIRPB2 SIRPG SLAMF1 SLAMF6 SLAMF7 SLIT1 SLIT2 SLIT3 SLITRK1 SLITRK2 SLITRK3 SLITRK5 SLITRK6 SLPI SLURP1 SNCA SOST SOSTDC1 SPINK1 SPN SPON1 SPON2 SPP1 SPX SST ST6GAL1 TAC1 TAC3 TAC4 TAFA4 TCN1 TCTN1 TF TFF2 TFF3 TFPI TG TGFA TGFB1 TGFB2 TGFB3 TGM2 THBS1 THBS2 THPO TIGIT TIMD4 TIMP1 TIMP2 TIMP3 TNC TNF TNFRSF14 TNFSF10 TNFSF11 TNFSF12 TNFSF13 TNFSF13B TNFSF14 TNFSF15 TNFSF18 TNFSF4 TNFSF8 TNFSF9 TOR2A TRH TSHB TSLP UCN UCN2 UCN3 ULBP1 ULBP2 ULBP3 UTS2 UTS2B VASP VCAM1 VCAN VEGFA VEGFB VEGFC VEGFD VIM VIP VTN VWF WNT1 WNT10A WNT10B WNT11 WNT16 WNT2 WNT2B WNT3 WNT3A WNT4 WNT5A WNT5B WNT6 WNT7A WNT7B WNT8A WNT9A WNT9B XCL1 XCL2 YBX1 ZG16B ZP3

Column: DataSheet1.XLSX-Sheet1-Unnamed_3; DataSheet1.XLSX-Sheet1-Unnamed_4
Caption: Click here for additional data file
Genes (690): ABCA1 ACKR1 ACKR2 ACKR3 ACKR4 ACVR1 ACVR1B ACVR1C ACVR2A ACVR2B ACVRL1 ADAM11 ADAM22 ADAM23 ADCY1 ADCYAP1R1 ADGRE5 ADGRG1 ADGRL1 ADIPOR1 ADIPOR2 ADORA1 ADORA2B ADRA2A ADRA2B ADRB2 AGR2 AGTR1 AGTR2 ALCAM ALK AMFR AMHR2 APCDD1 APLNR APLP2 APP AR ART1 ASGR1 ASGR2 ATP1A3 ATP5F1B ATP6AP2 ATRN AVPR1A AVPR1B AVPR2 AXL BAMBI BCAM BDKRB1 BDKRB2 BEX3 BMPR1A BMPR1B BMPR2 BOC BRS3 BTLA C3AR1 C5AR1 C5AR2 CADM1 CADM3 CALCR CALCRL CANX CAV1 CCKAR CCKBR CCR1 CCR10 CCR2 CCR3 CCR4 CCR5 CCR6 CCR7 CCR8 CCR9 CCRL2 CD151 CD160 CD163 CD180 CD19 CD1A CD1B CD1D CD2 CD200 CD200R1 CD200R1L CD209 CD22 CD226 CD244 CD248 CD27 CD274 CD28 CD300LB CD320 CD33 CD36 CD38 CD4 CD40 CD44 CD46 CD47 CD48 CD5 CD53 CD55 CD6 CD63 CD69 CD7 CD72 CD74 CD79A CD80 CD81 CD82 CD84 CD86 CD8A CD9 CD93 CD96 CDH7 CDON CEACAM1 CEACAM8 CFC1 CFC1B CFTR CHL1 CHRM3 CHRNA7 CKAP4 CLEC14A CLEC1B CLEC2B CLEC2D CLEC4M CMKLR1 CMKLR2 CNR1 CNTFR CNTN1 CNTNAP1 CNTNAP2 COL13A1 CR1 CR2 CRHR1 CRHR2 CRIPTO CRLF1 CRLF2 CRLF3 CRTAM CSF1R CSF2RA CSF2RB CSF3R CSPG4 CTLA4 CX3CR1 CXADR CXCR1 CXCR2 CXCR3 CXCR4 CXCR5 CXCR6 DAG1 DCBLD2 DCC DCHS1 DDR1 DDR2 DIP2A DPP4 DSC1 DSC3 DSG1 DSG2 DSG3 DSG4 DYSF EDA2R EDAR EDNRA EDNRB EFNB1 EGFR ENG ENO1 EPCAM EPHA1 EPHA2 EPHA3 EPHA4 EPHA5 EPHA6 EPHA7 EPHA8 EPHB1 EPHB2 EPHB3 EPHB4 EPHB6 EPOR ERBB2 ERBB3 ERBB4 F11R F2R F2RL1 F2RL2 F2RL3 F3 FAP FAS FCGR1A FGFR1 FGFR2 FGFR3 FGFR4 FGFRL1 FLOT1 FLT1 FLT3 FLT4 FPR1 FPR2 FPR3 FSHR FZD1 FZD10 FZD2 FZD3 FZD4 FZD5 FZD6 FZD7 FZD8 FZD9 GALR1 GALR2 GALR3 GAS1 GCGR GFRA1 GFRA2 GFRA3 GFRA4 GFRAL GHR GHRHR GHSR GIPR GLP1R GLP2R GNRHR GP1BA GP6 GP9 GPC1 GPC4 GPC5 GPIHBP1 GPR135 GPR151 GPR19 GPR35 GPR37 GPR37L1 GPR39 GPR75 GRIN2D GRM1 GRM5 GRPR GUCY2C GUCY2D HAVCR1 HAVCR2 HCRTR1 HCRTR2 HHIP HJV HLA-F HMMR HRH4 HTR2C ICAM3 ICOS ICOSLG IFNAR1 IFNAR2 IFNGR1 IFNGR2 IFNLR1 IGF1R IGF2R IGFLR1 IL10RA IL10RB IL11RA IL12RB1 IL12RB2 IL13RA1 IL13RA2 IL15RA IL17RA IL17RB IL17RC IL17RE IL18R1 IL18RAP IL1R1 IL1R2 IL1RAP IL1RAPL1 IL20RA IL20RB IL21R IL22RA1 IL22RA2 IL23R IL27RA IL2RA IL2RB IL2RG IL31RA IL33R IL36R IL3RA IL4R IL5RA IL6R IL6ST IL7R IL9R INSR ITGA1 ITGA10 ITGA11 ITGA2 ITGA2B ITGA3 ITGA4 ITGA5 ITGA6 ITGA7 ITGA8 ITGA9 ITGAD ITGAE ITGAL ITGAM ITGAV ITGAX ITGB1 ITGB2 ITGB3 ITGB4 ITGB5 ITGB6 ITGB7 ITGB8 JAM2 JAM3 JAML JMJD6 KCNJ10 KCNJ15 KDR KEL KIR2DL1 KIR2DL3 KIR2DL4 KIR2DS4 KIR3DL1 KIR3DL2 KISS1R KIT KL KLB KLRB1 KLRC1 KLRC2 KLRD1 KLRF1 KLRF2 KLRG1 KLRK1 KREMEN1 KREMEN2 L1CAM LAG3 LAIR1 LAMA4 LAMP1 LAMP2 LDLR LEPR LGR4 LGR5 LGR6 LHCGR LIFR LILRA3 LILRA4 LILRB1 LILRB2 LINGO1 LMBR1L LPAR1 LPAR2 LPAR3 LPAR4 LRFN3 LRFN5 LRP1 LRP11 LRP2 LRP4 LRP5 LRP6 LRP8 LRRC4 LRRC4C LSR LTBR LTK LY9 MAG MARCO MAS1 MC1R MC2R MC3R MC4R MC5R MCAM MCHR1 MCHR2 MERTK MET MLNR MMP24 MPL MRC1 MRGPRX1 MRGPRX2 MST1R MTNR1A MTNR1B MUSK NCAM1 NCR1 NCR2 NCR3 NCSTN NECTIN1 NECTIN2 NECTIN3 NECTIN4 NEO1 NGFR NMBR NMUR1 NMUR2 NOTCH1 NOTCH2 NOTCH3 NOTCH4 NPBWR1 NPBWR2 NPFFR1 NPFFR2 NPR1 NPR2 NPR3 NPSR1 NPY1R NPY2R NPY4R NPY5R NRCAM NRP1 NRP2 NRXN1 NRXN2 NRXN3 NT5E NTRK1 NTRK2 NTRK3 NTSR1 NTSR2 OGFR OLR1 OPRD1 OPRK1 OPRL1 OPRM1 OSMR OXTR P2RY12 P2RY14 PDCD1 PDGFRA PDGFRB PECAM1 PHEX PILRA PILRB PITPNM3 PLA2R1 PLAUR PLD2 PLG PLGRKT PLSCR1 PLSCR4 PLXDC1 PLXDC2 PLXNA1 PLXNA2 PLXNA3 PLXNA4 PLXNB1 PLXNB2 PLXNB3 PLXNC1 PLXND1 PRLHR PRLR PROCR PROKR1 PROKR2 PRTG PTCH1 PTCH2 PTGDR PTGDR2 PTH1R PTH2R PTK7 PTPRB PTPRC PTPRD PTPRF PTPRG PTPRJ PTPRK PTPRM PTPRS PTPRZ1 PVR PVRIG QRFPR RAMP1 RAMP2 RAMP3 RET RGMB RHBDL2 RNF43 ROBO1 ROBO2 ROBO3 ROBO4 ROR1 ROR2 RPSA RTN4R RTN4RL1 RTN4RL2 RXFP1 RXFP2 RXFP3 RXFP4 RYK S1PR2 SCARB1 SCARF1 SCN5A SCN8A SCTR SDC1 SDC2 SDC3 SDC4 SELE SELL SELP SIGLEC1 SIGLEC10 SIGLEC5 SIGLEC9 SIRPA SIRPG SLAMF1 SLAMF6 SLAMF7 SLC16A1 SLC16A7 SLC40A1 SMO SORCS3 SORL1 SORT1 SPN SSTR1 SSTR2 SSTR3 SSTR4 SSTR5 ST14 STRA6 STX1A TACR1 TACR2 TACR3 TBXA2R TEK TFR2 TFRC TGFBR1 TGFBR2 TGFBR3 THBD THY1 TIE1 TIGIT TLR2 TLR4 TLR5 TLR6 TMEM67 TMIGD2 TNFRSF10A TNFRSF10B TNFRSF10C TNFRSF10D TNFRSF11A TNFRSF11B TNFRSF12A TNFRSF13B TNFRSF13C TNFRSF14 TNFRSF17 TNFRSF18 TNFRSF19 TNFRSF1A TNFRSF1B TNFRSF21 TNFRSF25 TNFRSF4 TNFRSF6B TNFRSF8 TNFRSF9 TREM1 TREM2 TRHR TSHR TSPAN1 TYRO3 TYROBP UNC5A UNC5B UNC5C UNC5D UTS2R VASN VIPR1 VIPR2 VLDLR VSIR VTCN1 XCR1 ZNRF3
